Paper: PMC11468980
Gene lists read by software from the paper's tables and supplementary files (Rummagene). Names were converted to human gene symbols, whatever the organism studied; row order is not kept.

Column: sciadv.adq6795_sm.pdf-2-Gene_name
Genes (11): BGN, CCND1, CCNE1, CDK2, CDK6, CLIC1, CLIC2, CLIC3, CLIC4, CLIC5, CLIC6

Column: sciadv.adq6795_sm.pdf-3-Unnamed_0
Genes (8): FABP7, GAPDH, IGFBP2, LPL, MMP16, MYC, PDGFD, WNT4
